Source: Rummagene, which extracts columns of genes from supplementary tables. Genes are given as human symbols even where the study used another organism, and not in the table's order.

Genes (148): CCL3, ACTA2, SELE, BCL2L2, BMP6, FGF13, IGFBP2, VCAM1, IGFBP4, ALCAM, PECAM1, TGFB2, SELP, ADM, FADD, CSF3, NFKB2, MMP3, IGF1, CCL22, MMP12, CXCL12, EDN1, IGFBP3, SMAD2, KITLG, FGF12, IL18, MMP8, NCAM2, TIE1, CD8A, CCL28, MMP9, CCN2, SERPINE1, IGFBP7, CCL2, MMP2, CXCL11, VEGFD, FLT1, BCL2, SMAD4, SOCS3, BMP8B, CXCL10, ITGAM, STAT3, IGFBP5, IL1B, COL1A1, MMP15, CAV1, CCL20, MMP7, PDGFB, COL4A1, CD8B, CAV2, KDR, IGFBP1, CCL19, PTGS2, IFNB1, FGF2, OSMR, SMAD3, CD4, TNF, FAS, SOCS1, MET, MAPK14, TIMP2, PTGS1, EGR1, VEGFC, ANGPT2, BCL2L1, IL6, MMP11, FGF7, CXCL1, CCL5, ITGAL, CCL7, MPO, IL11, CD83, CXCL9, CXCL5, IGF2, CD40, ANGPT1, FGF1, SMAD7, FGF10, LBP, TNC, ITGB2, CXCL2, TGFB1, CCL4, CD14, GAPDH, PLA2G4A, COL18A1, BMP1, MMP1, SLPI, HGF, ACVR1, TGFA, PF4, TIMP1, CXCL8, FGF9, IL16, SOCS5, FGF11, MMP13, IL7, MMP14, SMAD1, TIMP3, COL3A1, ICAM2, ITGA5, HMGB1, TGFB3, IL10, SMAD6, IGFBP6, CCL11, TEK, CX3CL1, VEGFB, TNFSF10, CSF1, PDGFA, FN1, NFKB1, TGFBR1, BAX, COL4A3, BMP5, EGF
Column: 41598_2024_52479_MOESM2_ESM.xlsx-Dataset_S2-Unnamed_0; 41598_2024_52479_MOESM2_ESM.xlsx-Dataset_S3-Unnamed_0; 41598_2024_52479_MOESM2_ESM.xlsx-Dataset_S4-gene_name

Genes (364): PPIA, STX19, MAPK3, SLC9A1, PIK3R3, CACNA2D1, MYH7, RACK1, ALG13, CACNA2D4, AMT, CACNA1C, ZNF277, USE1, STX2, VAMP7, JAK2, RPS15A, SOS1, NEB, CHDH, ATP5PD, ALG2, BET1, RPL3, CACNB4, RPS20, AQP4, RPS6, CRK, ALAS1, GMPPB, S100A12, INPPL1, NNMT, MT-ATP8, APP, COX6A2, UQCRH, STX11, STX16, BLNK, IL2RB, CACNA2D3, PHGDH, STX6, RPL26, VTI1B, ASNS, TSNARE1, CRKL, IL2RA, ALG5, VIM, PIK3R2, RPS27, DOLK, MT-ND1, COX7B, RPL29, COX6B1, COX7A1, UQCRFS1, ALG9, KYAT1, ALG6, SEC22B, MYBPC1, DES, RPS17, UQCRC2, RPS12, RPS19, GOT2, OAT, CACNG8, ATP1B3, STAT5B, VAMP2, RPS29, S100B, GMPPA, DPM2, GNMT, RPL13A, COL1A1, AOC3, PIK3R1, MYL6, FYN, COX8A, COX4I2, RPL7, EEF1A1, GCAT, UBC, AOC2, COX6B2, JAK1, MT-CO1, FXYD2, ATP1A4, UQCRQ, RPL32, MYH6, UQCR11, CACNA1D, CKM, TMSB10, MYL2, IL3RA, S100A9, ATP1A2, CACNG4, RPL4, FTH1, RPL35, B2M, ALG10B, SHC1, CACNB1, PSPH, RPS13, RPS21, TPM3, YES1, ACTB, MT-ATP6, COX6C, ALG11, COX8C, MPI, RPLP0, HMGB1, GATM, ALG14, CBL, VAMP5, EEF1G, CAPZA1, PRKCSH, STX1B, RPL27, RPL23A, ALG3, ATP1B1, PMM1, HBA1, ALG1, RPS3A, CSF2RA, RPL19, MT-ND5, RAPGEF1, GLYCTK, MIP, CACNG5, ATP2A2, MAOA, GLDC, RPL38, DDOST, MYL1, RPL10, CAPZA2, PGM3, GAPDH, GFPT2, MT-ND3, SDS, GLS, MT-CO2, RPS14, RPL21, YKT6, PLCG2, RPL7A, HBB, RYR2, CACNG1, HRAS, RPS3, ATP1B4, MT-ND4, AQP9, BNIP1, RPL37A, TTN, HSPA8, DPAGT1, VTI1A, ATP1A3, ANXA2, CTH, LGALS1, ALG10, TNNT2, JAK3, GPT2, CD63, BET1L, COX7A2, SPP1, MT-CYB, COL1A2, PRKACB, PIPOX, VAMP3, ALDOA, SRR, IL5, TMSB4X, CACNG6, TPM4, RPS2, CSF2RB, TNNT3, GOSR2, RPL12, PDLIM3, GOSR1, STX8, STX3, BHMT, STX10, SNAP29, RPS11, COX7C, DLD, COX5A, LYN, ATP1A1, MT-ND2, PIK3CA, IL2RG, ALG8, CACNB3, RPL39, KLHL41, TPT1, TPM1, COX6A1, PYCR1, PMM2, GLUL, VAV1, PTPN6, AQP3, AGXT, RPL13, RPS10, SLC8A1, WDR74, YWHAZ, GAB2, RPS18, AQP7, VAMP4, RFT1, CACNB2, MAPK1, SNAP47, STX18, UQCR10, ACTG1, SHMT1, SPARC, STAT5A, GPT, MYL3, VAMP1, TNNI3, RPL34, TEC, STX7, MAOB, COL3A1, EIF4A2, GAMT, SOD2, AGER, RPL37, PSAP, UQCRB, FN1, CYC1, ALG12, ALDH18A1, RPL23, FTL, ACTA1, DPM3, CACNA1S, UQCRHL, DOLPP1, COX7A2L, LGALS3, DCN, RPL31, SYK, RPL27A, DMGDH, CTSB, DPM1, TPM2, ACTC1, RPS23, GRB2, GNPNAT1, PSAT1, MT-ND4L, RPLP1, STX5, AQP1, TNNC1, RPL18A, RPL9, CACNG3, VAMP8, SHMT2, MT-CO3, STX4, AQP6, RPS8, GOT1, COX4I1, HCK, RPL30, ALAS2, TNNT1, RPS27A, CBS, SARDH, RPL41, SAA1, COX7B2, RPL36A, SNAP25, STX17, RPL17, SNAP23, PIK3CB, UQCRC1, CACNG2, CACNA2D2, GLUD1, SLC9A6, PIK3CD, EIF4A1, RPL11, IL5RA, RPS24, STX1A, FHL1, STX12, COX5B, AGXT2, GLS2, RPL10A, CACNA1F, RPL6, HBA2, CACNG7, ATP1B2
Column: 41598_2024_52479_MOESM2_ESM.xlsx-Dataset_S11-Gene_Name

Paper: PMC10912443
